Paper: PMC2612019
Gene lists read by software from the paper's tables and supplementary files (Rummagene). Names were converted to human gene symbols, whatever the organism studied; row order is not kept.

Column: 1472-6793-8-21.nxml--Unnamed_0
Caption: from liver tissue (Roche Diagnostics Belgium, Vilvoorde). cDNA was prepared by reverse transcription of **1**  Sequences for the primers used in real-time quantitative PCRPGC1αCPT1aPPARαPPARγFASSREBP-1cNOXMTTPDGAT2GPAT1G6PasePEPCKL-FABP
Genes (7): MTTP, FAS, GPAM, G6PC1, DGAT2, FABP1, PCK2
